Paper: PMC10807170 (part 1 of 11)
Gene lists read by software from the paper's tables and supplementary files (Rummagene). Names were converted to human gene symbols, whatever the organism studied; row order is not kept.

Column: 12864_2024_Article_10013.nxml--NCBI_GENE_SYMBOL
Genes (10): BASP1, SOX4, TBP, PBX1, NEFL, FOXA2, PAX4, STMN1, CALB2, ONECUT2

Column: 12864_2024_10013_MOESM1_ESM.pdf-0-ALDH1A1
Genes (9): ERO1B, GCG, MARCKSL1, H3-3A, CRYBA2, DDC, IRX2, RBM25, DLK1

Column: 12864_2024_10013_MOESM1_ESM.pdf-5-Unnamed_0
Genes (9): CDK2AP1, IRF2BPL, SVBP, PLXNA2, ETV1, WLS, PAK3, FOXA2, PAX6

Column: 12864_2024_10013_MOESM1_ESM.pdf-5-Unnamed_5
Genes (11): ACVR1C, EIF4G2, DCX, RAB3B, DAAM1, INSM1, ITGB1, DDC, GNB1, CELF1, DSP

Column: 12864_2024_10013_MOESM1_ESM.pdf-5-Unnamed_7
Genes (15): PTMA, SERF2, TMSB10, ACTB, H3-3A, TPT1, CFL1, TUBA1A, RPL41, RPS27A, ERO1B, DLK1, CALB2, TMSB4X, STMN2

Column: 12864_2024_10013_MOESM1_ESM.pdf-5-Unnamed_12
Genes (11): CACNA1C, EYS, PDZD2, MEIS2, CNTN4, FOXP2, GLIS3, PDE4D, RERE, ROBO2, NRXN1

Column: 12864_2024_10013_MOESM1_ESM.pdf-8-NEFL
Genes (17): MLLT11, AKT1, KIF5C, MAP1B, BASP1, HMGCR, EVL, MDK, NAV1, CD24, NEFM, MARCKS, GAP43, NTM, CHODL, RUFY3, PLPPR5

Column: 12864_2024_10013_MOESM1_ESM.pdf-8-ASCL1
Genes (11): GTF2I, SOX4, ISL1, ARID1B, ELAVL2, SOX11, ASCL2, PBX1, DPYSL2, H3-3A, ONECUT2

Column: 12864_2024_10013_MOESM1_ESM.pdf-8-STMN4
Genes (9): PLXNA2, CRMP1, PLXNC1, CXCL12, STMN1, NCAM1, STMN2, VLDLR, DCX

Column: 12864_2024_10013_MOESM1_ESM.pdf-8-CHRNA3
Genes (9): CALY, RAB3B, CAMK2N1, NBEA, MARCKSL1, CADPS, C1QL1, SYT11, APOE

Column: 12864_2024_10013_MOESM1_ESM.pdf-9-NEFL
Genes (10): PLPPR5, NTM, ABLIM1, HMGCR, EVL, NEFM, CHODL, AKT1, GAP43, NAV1

Column: 12864_2024_10013_MOESM1_ESM.pdf-9-ASCL1
Genes (10): ARID1A, SOX11, DPYSL2, SOX4, ONECUT2, ASCL2, ELAVL2, RUNX1T1, ARID1B, PBX1

Column: 12864_2024_10013_MOESM1_ESM.pdf-9-STMN4
Genes (10): STMN1, CRMP1, DCX, STMN2, CXCL12, PLXNC1, VLDLR, LSAMP, PLXNA2, NCAM1

Column: 12864_2024_10013_MOESM1_ESM.pdf-9-CACNA1A
Genes (6): ATP2B1, PCP4, FXYD6, CACNA2D1, CALB2, CELF4

Column: 12864_2024_10013_MOESM2_ESM.xlsx-Renaming_Genes-Unnamed_0
Genes (123): MESD, CIAO2A, EPRS1, MCRIP1, TLCD3B, CERT1, H3-3B, SELENOS, NECTIN1, C1QTNF12, COA8, NKX2-5, JPT1, NOP53, MTURN, NECTIN3, RTL8C, ATP5MC1, SMIM24, BEX3, MICOS10, H1-10, SEPTIN11, MACROH2A1, LHFPL6, TENT5A, NAXE, ANTKMT, SINHCAF, NKX6-2, ATP5MJ, H4C3, ELOB, SMIM26, ATP5F1B, RETREG2, TCEAL9, SELENOF, NKX3-1, ATP5PO, NEURL1, SELENOW, RACK1, RAB5IF, BUD23, RBIS, H1-0, ATP5MC2, NARS1, SEPTIN4, H2AZ2, ATP5IF1, CIAO2B, FAM174C, ATP5F1E, ATP5MF, ATP5F1A, ELOC, NKX6-1, NSD2, REX1BD, COPS9, TMEM35B, GET1, NECTIN2, MRPL57, LARGE1, NKX2-2, H2AZ1, SF3B6, NBDY, TRIR, UQCC2, SELENOK, ATP5PB, CNIH1, TARS1, HIKESHI, NDUFAF8, ATP5ME, GET3, NKX2-3, NKX3-2, RTRAF, OTULINL, MCRIP2, TUT4, MINDY2, MICOS13, SEPTIN7, ATP5MG, NKX6-3, ELOA, METTL26, SMIM29, RTF2, SHISAL2B, ATP5MK, ATP5F1C, ATP5MC3, AFDN, SELENOH, ATP5PF, AOPEP, H1-4, PTPA, CTSL, ERG28, ATP5F1D, TOMM70, NSD3, NUPR2, SELENOM, ATP5PD, DMAC1, NKX2-8, RTL8A, STMP1, NKX2-1, LNPK, TLE5, SELENOT, H2AJ

Column: 12864_2024_10013_MOESM2_ESM.xlsx-Renaming_Genes-Unnamed_1
Genes (149): ATP5MF, TENT5A, SEPTIN7, TLCD3B, BEX3, NKX6-1, ATP5ME, HLA-B, FMC1, GET3, SEM1, ELOA, MINDY2, TUT4, NSD3, COPS9, H3-3B, NKX6-2, MCRIP2, HLA-DQA1, ANTKMT, PTPA, SELENOH, PSME3IP1, HLA-DRB1, ATP5F1C, RACK1, ELOC, ATP5F1E, DMAC1, NKX2-5, NECTIN3, MTURN, AOPEP, HLA-DQA2, HLA-C, CENPX, SELENOW, H4C3, RAB5IF, CTSL, NARS1, JPT1, HLA-DPB1, MRPL57, HLA-DOB, OTULINL, NKX2-2, TCEAL9, RBIS, RTRAF, NKX2-6, NEURL1, H1-10, NBDY, HLA-E, UQCR11, NSD2, FAM174C, HLA-G, SEPTIN4, MACROH2A1, TMEM35B, RTL8A, ERG28, SF3B6, NKX2-3, CNIH1, ATP5MJ, MICOS13, NECTIN2, ATP5PD, UQCC2, SEPTIN2, HLA-DPA1, NUPR2, ATP5PF, HLA-DQB2, SMIM26, HLA-A, CIAO2A, ATP5MC2, RTF2, SUMO2, PRXL2A, ATP5MC1, H2AZ1, SELENOK, H1-0, TLE5, HLA-F, METTL26, NKX6-3, ELOB, MICOS10, COA8, RETREG2, SELENOS, H1-4, MCRIP1, NKX2-8, SMIM24, LARGE1, ATP5MG, EPRS1, ATP5F1B, LNPK, TARS1, SELENOT, HIKESHI, BUD23, ATP5MC3, H2AJ, HLA-DMA, NECTIN1, ATP5PO, NKX3-1, ATP5IF1, H2AZ2, NKX3-2, SHISAL2B, HLA-DRA, TRIR, HLA-DOA, REX1BD, NDUFAF8, GET1, CERT1, ATP5F1A, NKX2-1, SELENOF, ATP5PB, HLA-DMB, NAXE, SELENOM, HLA-DQB1, ATP5MK, LHFPL6, SEPTIN11, AFDN, RTL8C, HLA-DRB5, SINHCAF, ATP5F1D, MESD, TOMM70, SMIM29, NOP53, STMP1

Column: 12864_2024_10013_MOESM2_ESM.xlsx-Endocrine_Islet_Integrated-Unnamed_1
Genes (704): EZR, SUMO2, S100A10, LRFN2, MCOLN3, NDUFV2, IGFBP2, UQCR10, PPA1, GADD45G, PSME2, CNP, H1-10, ID3, CXCL6, SPOCK3, RPS23, RPS19, LRATD1, SHC2, SAMD11, SERPINA1, RPL35A, SYT7, PLOD2, TRPM3, MFAP4, ASCL2, POLR2L, NDUFB2, FBXO2, RPS4Y1, DACH2, DRAP1, TMEM176B, RTN4, TMED6, DPP4, CAMTA1, QDPR, BSG, DSTN, BTG2, SLC30A9, CADPS, PLAC8, PLAGL1, RPL6, SMC2, IRX1, RHOC, SMIM32, CHODL, RPS2, COXFA4L3, TTR, KCNQ2, RPL26, TBC1D4, NFIC, TBC1D22A, ANXA4, MCUB, NACA, C1QL1, OLFM2, TMED2, RALYL, ATP5F1D, EIF3M, CNTN4, SLC17A6, FXYD3, INS, LY6H, LSAMP, FGF14, SERINC2, FBXO17, EDN3, PSMA2, NTM, GSTA4, PLEKHM2, SYT13, CALB2, DUSP1, RRAGD, DCC, RAD21, AP2S1, RAMP2, RRBP1, RPL34, PTP4A1, PDZD2, TMCC3, AACS, ALDH1A1, GPC6, LTAP1, COTL1, SMIM24, NBL1, SST, SBDS, PSD3, PCP4, NEFM, SPP1, CAMK2G, ERLEC1, PTP4A3, LRPAP1, CANX, IQGAP1, SSR1, S100A11, SLC38A4, NACA2, MIF, ARRDC4, SCG2, TMEM123, CFAP36, ALG2, ELL2, FCGRT, NKX6-1, KCNMA1, SURF2, KIF5C, FKBP1B, RPS6KA3, GSN, EGFL7, HADH, ELP4, PRDX3, TNFSF10, RPS25, TMED8, ASAP1, FAP, RPL15, DNAJB9, RPS18, CARHSP1, BTG3, PERP, DPP7, RPL17, PRSS23, SDC2, RGS17, MT1X, PRDX4, ATP5MF, HIGD1A, NAA20, PLCE1, HLA-E, PDIA4, RPL19, TMEM132A, PKIB, B2M, DHRS2, EIF3E, TTC39C, RACK1, EIF3H, RPL37A, HMGB3, CYP51A1, STX1A, TMA7, PEBP1, ENTPD3, IER3IP1, EIF2A, ATP5MC2, A1CF, SRPRA, GLIS3, EBPL, TAGLN3, PRKCE, COL5A2, SNX9, SORL1, RAB3C, KCNB2, CEP126, H3-3B, HES6, EEF1A2, ITGB1, COX8A, FOS, TUNAR, TMED10, MYDGF, VEGFA, PTPRD, PPDPF, NPM1, ROBO1, UBE2D3, ADCY2, MPC2, RPS4X, NR4A2, EIF3D, ARL4D, NR3C1, PTMS, HPCA, DCX, PRUNE2, CBLN1, PLXNA2, SSTR2, CCNI, ARG2, PFN2, PAPSS2, TSPAN1, HACD3, SSR4, TIMP2, PTGER3, NDUFA1, RGS4, NUCB1, NME4, GC, AHCYL1, ZFP36, PPY, CYBA, GLUL, PIPOX, DIP2C, NTPCR, RASD1, CCDC47, ATOX1, IFI27L2, MAP2, KCTD12, G6PC2, NIPSNAP2, TMPRSS6, RPL24, GAD2, GNG5, RNF130, SPCS2, EEF1A1, UBE2S, PYY, USH1C, CXCL1, CHID1, SRD5A1, FOSB, DDIT4, RAB1A, TMEM196, ZCRB1, PCSK1, PDE4D, ATP2A3, CNBP, MEIS2, SPATS2L, LOC728392, CHRNA5, RPS8, HMGN3, H3-3A, IGF1R, TMEM190, ABCC8, DIRAS3, H2AJ, IGF2, MTDH, ARL6IP4, TOMM20, CYP2U1, MZT2B, SUSD4, EIF4B, PAPPA2, CADM1, SPTBN1, FOXP2, TSHZ1, SVIP, TRNP1, PLK2, PPP2R2B, SLC22A17, EEF1D, ITPR1, YWHAQ, SMOC1, YBX1, RPL36A, GABARAP, SYNE2, PCSK1N, TP53I13, CIRBP, EEF2, VLDLR, DDIT3, GCG, RPIA, DPM3, HES1, DDC, VPS28, DSP, ABRACL, UBL5, HEXB, ELMO1, EPCAM, MTUS2, EBAG9, NEGR1, TPM3, ROBO2, TMEM176A, RNASE4, PLIN3, BBLN, CACNB2, TMEM238, ABTB3, IRX2, IGFBP7, MXRA7, RPS17, AQP3, MSS51, APLP2, ST6GALNAC5, TPT1, TPH1, ACLY, SERF2, PRPS1, SAMD5, RPS13, SSR3, CSDE1, AMACR, SESN3, FBXW7, ZC3H3, STMN1, PTPRT, ACAT1, RBP4, NPTX2, SLC40A1, NMRK1, GPSM1, IER3, HSP90AB1, MAFA, MNX1, SCGN, GPM6A, EEF1B2, IER2, UCP2, OCIAD1, PDE5A, ENO1, RPLP0, VWA1, NAP1L1, PLD3, NDUFC1, TM4SF4, RSL24D1, SERPINI1, METRN, PRDX2, FXYD2, TRAM1, HLA-B, LMO2, NMB, CHGA, DMKN, NEURL1, HYOU1, SSX2IP, GPX3, UBXN4, ARFGEF3, PDK4, SLC12A5, HMGN2, CACNA1C, UNC5D, SELENOF, JUND, ALCAM, EDARADD, GLS, UQCC2, VTN, NPNT, TMEM37, PDLIM4, FAM222A, CALY, TSPAN13, SH3GL2, SERPINE2, ACVR1B, EPRS1, AGT, SARAF, ADCYAP1, IQGAP2, APOE, CTSZ, ISOC1, HSPB1, CAMLG, FAM162A, TSC22D1, GNAS, VIM, KCNJ3, LOXL4, GCHFR, GSTP1, LDHA, MORF4L2, ISL1, VSTM2A, CIROZ, RPL4, NDUFA13, EFHD2, BEX3, IDI1, MT1F, HSBP1, ID1, RAP1B, RGS16, SEZ6L, CLGN, PDX1, CHCHD2, ALDOA, RPS12, BACE2, ARL6IP5, HSD11B1L, MYO10, SLC7A2, PBXIP1, TMEM86B, ANKS1B, XBP1, PPP1R1A, STXBP1, NCOA7, RPL7A, RPL14, TTC3, RORA, PABPC1, SYCE1L, LRRFIP1, SPINT2, ARL4C, F10, NAPA, FXYD5, TUBB2B, FAM13C, HLA-A, CRH, FEV, WSCD2, PARVB, RPL31, ABHD3, VGF, RPS14, ATP5MJ, EGR4, SHISAL2B, CLU, MAFB, ITGA1, EGR1, BAMBI, TPD52, CXCL12, NENF, ELF3, ACVR1C, NDUFB8, NCAM1, PDK3, MDK, PLPPR5, RPS16, RPL36AL, MOB1B, CYYR1, RPL5, POU6F2, MTPN, CCSER1, PCDH9, PEPD, SGCD, WFS1, APOC1, BASP1, ARX, LAMB1, RPL12, MPP1, FKBP2, SEC63, SYT1, RPL27A, CRYBA2, GNG4, RPL27, MANF, KIF12, HLA-C, SLC6A6, LTBP3, CXCL14, IGSF1, NUDT9, VPS37A, FBXO7, ANXA5, CTNND2, TMEM45B, AP3B1, RGS9, SMAD9, NTNG2, EIF3L, PSMA1, SLC39A14, ISCU, EVL, TPD52L1, RPS6, BCAM, NRP1, RPL13A, CYSTM1, APOH, RPS20, UCHL1, AKAP12, PHPT1, PAX6, AKT1, SURF4, DARS1, RPL7, MED27, EMC10, H1-2, ETV1, CDH2, ERBB3, IAPP, RPL23A, OCIAD2, OTULINL, NPY, ERO1B, NEFL, CDKN1A, PLCXD3, RRAGA, CDKN1C, KCNH6, BAALC, PTPRN2, AGPAT2, P4HA2, SLC30A8, HSD17B14, WEE1, ATP5PF, WLS, G3BP1, PHACTR2, ANK2, MYL6, PEG10, KCNMB2, ANG, GPX2, RNF13, DYNLT3, FRRS1L, SERP1, HOPX, SCD5, FABP5, ASPH, SLC7A14, SPTSSB, LMAN1, EIF4A2, NR4A1, CHRNA3, ZBTB20, PROX1, OSTC, DLK1, HECTD4, TSPAN5, TMSB4X, LMO1, TGFBR3, VSTM2L, CHPF, GRIA3, FFAR4, PRDX1, HNRNPC, BAX, LDLRAD3, CASR, MICOS10, RNASEH2C, CHGB, GCH1, NICOL1, CD63, GCK, JUNB, CBX6, CALM3, NPW, RHOBTB3, PSAP, PCSK2, TJP2, RPL3, RBX1, SQSTM1, PBX1, FRMD4B, SMC4, TSC22D3, LAPTM4A, MLXIPL, SF3B5, PCDH7, VEGFB, CHST9, DHRS7, TESC, HSPA5, MT2A, SCG3, OLA1, ADGRG1, KRT19, NCOR2, PAM, ANKRD6, EEF1G, FTH1, ATP6V1D, TMOD1, HERPUD1, NUCB2, DNAJC3, C1orf21, ASB9, PALLD, SPINK1, PRMT2, RPL23, PFKFB2, ZNF395

Column: 12864_2024_10013_MOESM2_ESM.xlsx-Endocrine_Islet_Integrated-Unnamed_8
Genes (1324): IGFBP5, NR4A1, IFIH1, PTGES3, IDI1, CLASP2, RNF38, SPTSSB, PLEKHA5, UNC80, HOPX, VAMP2, P4HB, METTL9, KIF3A, ATP6V1A, CXCL12, SYP, TOX, SMARCA4, TMEM123, EIF4B, BASP1, UBQLN1, AGPAT4, GLCCI1, TENM3, DNM1L, NFASC, XPR1, GNB1, JUNB, HMGB2, DST, ELMO1, ZNF292, CLCN4, IMPA2, SPATA13, DCTN4, ARHGEF2, VGF, UBE2H, NMB, ZC3H13, INSR, LCOR, DPP7, TRIM33, CBFA2T2, SLC38A2, MAML3, ANAPC5, YWHAQ, MYT1, ANGPT2, B2M, KIF5B, TOMM20, HLA-C, NIPSNAP2, SORL1, RSL24D1, PSMD1, RCN2, SDC2, DCTN1, TBCB, RBM4, CFAP36, KTN1, CNP, PTOV1, MCF2L, HSD11B1L, DCAF16, SSR3, SAMD5, ELAVL2, DDIT4, BEX3, RNF10, ZNF711, TMPRSS6, FKBP2, ERP29, CNTNAP2, TMED2, GATAD2B, KPNB1, ARL4C, MAN1A1, ITGB1, BPNT2, EIF3M, CERK, PTPRF, CADM1, RPS3, HADH, ONECUT2, APOH, ZFP36L2, CCDC167, ZFP36, AHCYL1, CDK2AP1, ABL1, ELF3, ANXA6, CASR, ABHD2, NPY, SLC40A1, APPL1, EPRS1, ASTN2, PARVB, PCP4, TTR, H1-2, PKIB, LMCD1, EID1, RORA, SDK1, MPC1, NFATC2IP, CCNY, SERF2, CD59, DIXDC1, DSP, TRIO, PAK2, CCT4, NTM, RPL37, MFAP4, RPL31, SPAG9, CHODL, SMIM30, SARAF, LY6E, NFIC, NOL4, TTYH3, MYL12B, BTF3L4, AKT3, PPIB, PDLIM4, CPEB4, NDRG4, MIDN, HSP90AB1, NBL1, HERC2, RAD21, KAT6B, TMA7, FMNL2, GNG2, UQCC2, UCP2, STMN2, PCLO, SCGN, SYNJ2, MAP1LC3A, RTN1, TGFBR1, FUS, MYDGF, BTBD3, CBX3, CALM3, LARP1, TRIM2, AHDC1, UBL3, ADRA2A, PGM2L1, NNAT, HDAC2, FZD3, SPATS2, MAPK6, DNAJC12, SCGB2A1, DPYSL3, HLA-E, PRSS3, TPD52L1, SERPINE2, KRT8, UBE3A, MACROD2, PLAGL1, SLC6A6, CAMK1D, RBBP4, RAB10, CXCL1, HYOU1, OCIAD2, GLIS3, DAAM1, LSM14A, PLCB4, SFSWAP, KCNB2, MARCKS, IGF2BP3, PREPL, MOB1B, APLP2, LMO2, EIF4A1, LRRN3, RBM25, ASCL2, RAB6A, KIF1B, PXDN, PCDH7, TOP1, CLGN, YY1, QPCT, ARL15, CACNA1D, NPC2, CCSER1, SLC7A8, PHF14, RB1CC1, COL27A1, RGS2, ELL2, YWHAZ, FNDC3B, MLLT11, SMYD3, MICOS10, SERPINA1, MTUS2, RPL13A, KANSL1, TSHZ1, HECTD4, CDC50A, RABL6, ATP6V0E2, FOXP2, RPS29, RPS20, TDG, IGFBP2, ARL4D, MEIS2, PRKAR1B, APC, RPL37A, MARCHF6, BAG6, ASB9, INA, ATP5F1A, KPNA6, CD200, MTHFD2, ENTPD3, FYN, HERPUD1, VAMP8, ID2, SHISAL2B, CCT6A, HPS1, STX1A, SIPA1L1, COXFA4, SERINC1, TAGLN3, TSPAN1, CYBA, PRDX4, STAU1, MT2A, ID3, TENM2, MLLT3, RBM17, ELOVL5, TMSB4X, FXYD5, C1QL1, LDOC1, EEF1B2, IMMP2L, MT1F, MEIS1, PRUNE2, VIM, FKBP1A, RIMS2, MSI1, PTTG1IP, HNRNPM, IGFBP3, CDK5R1, KCNQ2, GTF2F1, KALRN, B3GAT1, MED13L, TMEM33, GALNT1, LNPK, ECE1, CELF1, SPIN1, AAK1, TBC1D22A, TMEM238, MGAT4A, AFDN, EPB41L1, ADAMTS5, COX17, EIF3H, ELAVL4, BRD3, TUBA1A, DCAF7, ARL6IP1, P4HA2, STXBP6, WWOX, TBC1D24, HSBP1, HIF1A, ARID1B, ZNF503, TUSC3, PDK3, FGF14, ARRDC4, LDLRAD3, PTGER3, NBEAL1, HSPB1, LRATD1, ITPR3, SLC7A1, PCSK1, RUFY3, LUC7L3, KMT5B, SPINK1, NAA20, RNASEK, IGF2, VAC14, SLC3A2, CLCN3, EIF4A2, TLE5, SCG2, SLC2A13, GC, CASK, WLS, COX8A, ANK3, ENO1, EPM2AIP1, SMC2, TSPYL4, NONO, AP2B1, GUCY1A2, EMC10, JPT1, ADH5, ABLIM1, XRN2, SGCD, EXOC4, NPNT, MAPK10, RET, ASH1L, TUBB2B, CTNNA2, NPW, CNKSR3, MEX3A, PEMT, COL5A2, CANX, PDIA4, RBP1, HNRNPA0, ROBO2, ECH1, LRFN2, CHMP3, AVL9, ATRAID, PTP4A1, FAP, SENP6, SSTR2, GTF2I, SEPTIN2, TNFSF10, PBX1, COXFA4L3, GPSM1, FAM222A, EDARADD, FKBP11, PSMA1, ARMCX3, CSTB, RAP1B, ABTB3, HTATSF1, PNMA1, TERF1, SYNE2, SNX9, GAP43, ZFHX3, ALG2, WAC, HES1, H2AJ, PCYOX1, MNX1, FRY, DCBLD1, POU6F2, TBC1D5, SVBP, RTL8C, TMEM45B, DHRS2, SHOC2, PAM, PRR4, RBP4, KMT2C, AKT1, PSME4, RGS7, AMIGO2, PSME2, CRMP1, FNBP1L, RAMP2, NBEA, PTPRM, PRKAR1A, PRDX1, IGFBP7, ANKIB1, NLK, KCNMA1, RNF130, ATRNL1, KDM1A, DBN1, KLHL24, GNAO1, DCX, ZMYM2, RHEB, CXXC5, EZR, SERBP1, CNPY2, CNOT7, NDUFA7, RETREG1, CYSTM1, CTSZ, GSN, CLTC, DYNC1I2, ACVR1B, GSK3B, TRA2A, IQGAP1, PLCE1, INSM1, ARHGAP5, RPS16, ZNF652, KDM6B, EIF2S3, RPL23, ARHGAP32, TOM1L2, FBXL17, RPS27L, ORMDL3, FABP5, MTDH, TPM3, CELF4, CD63, FXYD2, PPDPF, MYCBP2, ATP5MC2, PANK3, PHACTR2, GNAI2, FTL, MSN, MT1X, CAPZB, KCTD12, BTG2, RAB3IP, ZFAND6, TGFBR3, PSD3, NLRP1, ABR, HES6, EIF3A, S100A6, PAFAH1B1, SET, GNAQ, CST3, RPS6KA3, IPO9, PATJ, DIP2C, NCAM1, BAX, CIROZ, LGR4, COTL1, BTG3, CD82, PSIP1, MPC2, PAPPA2, CHST8, PCBP2, GDAP1, SYT7, SYT13, NPTX2, CALB2, NARS1, EEF2, TMEM37, BCAM, FNDC3A, PHPT1, CPD, CSNK1E, TMEM141, KLHL23, MAPRE2, CLPS, CRYBA2, TTC39C, LONRF2, ACLY, NEFL, GRAMD1A, EIF2S2, OTULINL, SPOCK3, ZFR, GRB10, COX5A, RPS4Y1, RPL7, STAU2, HNRNPUL1, JMJD1C, C12orf75, EPB41L3, DPYSL2, IAPP, RNF11, PAK3, UNC5D, VPS35, AKAP9, YBX1, PAFAH1B2, BICD1, EGFL7, RPL17, TRAM1, ATP5MJ, NAPA, CACNA1C, ERC1, PDX1, SAFB2, DHX36, GNA11, CDC42BPA, TBC1D4, MED27, GOLM2, PRSS2, BPTF, SERPINI1, OSBPL8, TAGLN2, MTPN, PRRC2B, PTP4A3, NENF, HSPA5, GNG5, PUM2, LOXL4, TPR, FOXP4, ATXN7L3B, PEBP1, YWHAG, TUBB2A, SLC7A5, XRCC5, SAMD12, VOPP1, EHMT1, KPNA3, RPLP0, PCMT1, POLR1D, CHD4, SSR4, SF3B5, ADISSP, SGPL1, CLIP3, TMEM9, CAND1, GBF1, CSNK2A1, NDN, NEUROD1, SDCBP, ZMIZ1, AGAP1, RTN3, VSTM2L, METAP2, NPAS3, CTBP2, CRH, MACROH2A1, TMEM147, ST6GALNAC5, CLASP1, MAP1A, FOXO3, ABHD3, HPCA, IFI27L2, NRXN1, ATRX, NCOA2, PLEKHM2, SSX2IP, RYBP, KCNK17, DARS1, ROCK1, G6PC2, SQSTM1, PLAAT3, CXCL14, GNG3, RBMS1, TCAF1, VEGFC, IGF2R, TXNDC12, F10, TMEM176A, KIF3C, XBP1, HLA-B, PLCL1, MTCL2, NDUFA13, ABCC8, CD164, SMARCC2, DPP6, ATF4, SLC38A1, GRIA3, AASDHPPT, S100A10, AGPAT5, CCDC88A, CCNI, NAP1L3, ENHO, FEV, PGD, MSI2, FFAR4, KRTCAP2, PLCXD3, CCDC88C, RPN1, OLA1, RNASE4, CACNA1A, SMARCC1, RPS6, YME1L1, GSTP1, STMN1, SCAMP5, DYNC1LI2, HYCC1, KDM2A, ILF3, PSMB7, TMEM196, PRSS23, PPM1G, ZC2HC1A, SEPTIN11, GDI1, PLEKHA6, RRBP1, ARHGEF3, PELI1, LHFPL6, ABCA3, ATP2C1, NREP, GLG1, GPD2, SETBP1, PPP1R9A, DHRS7, FMN2, TIA1, RAMP1, PIK3C2A, PRKACB, AQP3, SNU13, ZMYND8, UQCR10, CDKN1C, GCG, MAST4, PPP2CA, MARCKSL1, SLCO3A1, PIK3R2, NRDC, MAGI1, SIK3, ADGRL1, TSPAN5, RABGAP1L, HID1, GPX1, NUDT9, SSRP1, EEF1D, KIF5C, SYCE1L, SPATS2L, ZYG11B, TUG1, NR4A2, FOXA2, PAX4, MLXIPL, FCGRT, EMB, NSD3, RUNX1T1, RUNDC3A, KIF5A, SNAP25, SCD, ABRACL, SRD5A1, ERO1B, GLS, PRKAR2A, MAPK8IP1, DPYSL5, NUMA1, TP53I13, MAN1A2, PLXNC1, TCF12, RBFOX2, RDH11, HNRNPC, SMAD9, TMCC3, NAV2, ATP11A, SCOC, EIF4G3, ARID1A, TCF4, EHBP1, PALM2AKAP2, ALDH1A1, VTN, ATP2A3, NOP53, GRB2, KATNAL1, C2CD4B, HMGB3, HNRNPA1, KLHL41, RAB3B, ELAPOR1, DNAJC10, SESTD1, MUC13, ETS2, TRPM3, SCN3A, PHACTR4, CHGB, ACAP3, R3HDM1, JUP, SLC7A2, ARHGAP35, DNPH1, CDC5L, GDAP1L1, TAOK3, FUT8, USP22, BBLN, SOX4, LCORL, KLF7, MPP1, DMKN, EIF4G2, TIMP2, UBTF, SEMA3A, TMCC1, ENO2, ACTB, ID1, TNKS2, TMOD2, LRPAP1, ETNK1, LRBA, RANBP2, CEP126, WDR83OS, HNRNPK, HSD17B14, CD24, EIF3E, SPOP, ORAI2, NEFM, IGF2BP2, GFPT1, SLC8A1, FAM168A, BZW2, NME4, HMGA1, STXBP1, RPS19, SPP1, ADCYAP1, HSPH1, CTXN1, GPRIN3, SBK1, TPH1, AP3B1, SLC38A4, SELENOW, HSP90AA1, GAD2, MXD4, HIGD1A, MAPRE3, AFF4, CXCL6, VLDLR, VAT1, TSC22D1, FBXO2, KIDINS220, BUB3, CMIP, EIF4G1, ASCL1, CELF2, ROBO1, PLIN3, DACH2, MAP4, BTG1, SYT11, SORBS2, GPHN, DYNLL2, RPS17, GTF3C1, PDZRN3, HSPA9, VMP1, ADAR, ZNF609, MORF4L2, ANXA2, SST, MAP6, ARL6IP5, USP11, SETD2, GOLM1, CTDSPL, ASAP1, CSDE1, FOS, IER2, TAOK1, GRN, SCG5, PPP2R5E, TNPO1, CTNNB1, UBE2QL1, NSG1, ACVR1C, SLC30A9, DNAJB9, KIF1A, HCFC1, HACD3, SPINT2, IER3, EIF2A, ZNF395, RSF1, CHD3, MYO5A, KCNK16, PTMA, FXYD6, SCN9A, IGDCC3, PEG10, CASZ1, RGS4, KHSRP, HDLBP, CDV3, SRSF8, CLU, DPP10, DDX5, CSNK1A1, DYNC1H1, SMIM24, ZCCHC7, KLHDC10, PBRM1, NIPBL, ARG2, EVL, SYT17, SOBP, RGS9, NDUFC1, HINT1, UBXN1, CXXC4, TPD52, HP1BP3, PYY, ARID3A, SUMO2, SLC17A6, TMED3, YWHAE, NR3C1, PABPC1, SRGAP3, CADPS, GADD45G, PCBP4, RACK1, ANKRD11, MTSS1, RPL27, ATP6V0B, MCC, AP3D1, RAB1A, SRP72, NECTIN3, GABRB3, AKAP13, ARHGAP24, CAMLG, PCM1, DDC, LMO1, CXADR, CERS6, KDM5B, PERP, IGF1R, C5orf24, LSAMP, SEC63, PALLD, GLP1R, DNMT3A, RBM3, WASF3, ISOC1, PLK2, CD99, APP, SLC4A7, CDH8, CDKN1A, C14orf132, ARX, NCOA1, LIMS1, KHDRBS1, PPP2R2A, CUX1, CLIP1, LAMTOR5, METRN, SPPL3, IDH1, TMEM236, TM4SF4, UBE2E3, EPAS1, SOX11, MAL2, SVIP, ELAVL3, SPTBN1, OLFM2, POPDC3, NIPSNAP1, NAV1, FBXO21, GCLM, LIMD2, REV3L, MIB1, CIAO2B, ZBTB20, PFKFB2, IP6K2, RTF1, TAF15, CYFIP2, SREBF2, YIPF4, REEP1, MTLN, MAP2, FBXO7, AMBP, GOPC, STMN4, CHD7, SNX4, LASP1, BSG, SCD5, GRIA4, MAP7D1, NKX6-1, ENAH, KDM4B, ANK2, CHID1, PIGT, SPCS1, MBD5, TENT5A, ARIH1, SURF4, ARPC1B, JAK1, FAM222B, TTLL7, CHN1, MAN2A1, TIMP1, GPX2, KIF12, FYTTD1, PCSK2, CDK6, SLC39A14, RHOBTB3, PARP1, PLD3, ACBD6, DICER1, ARFGEF3, ANKS1B, INS, RPL4, PDE5A, CBX1, CIB1, GCK, ICA1, BAZ1B, HSPE1, AGT, MAPK3, DMTN, TSPAN13, TTC3, MAP1B, ENC1, CBLN1, MZT2B, PIPOX, KIFAP3, SIM1, CSTPP1, SUSD4, INPP5F, FXYD3, FTO, SSBP3, ST6GAL1, MORF4L1, EFNA5, MEST, RERE, TAX1BP1, ATP6V1B2, MBNL2, DNAAF9, RRAGA, CIRBP, TANC2, FARP1, UBE3C, JARID2, TMOD1, CACNA2D1, RPL35A, STXBP5L, RAD23B, SEC31A, CLINT1, DEPP1, PTPRT, SETD5, MYEF2, NUFIP2, DLGAP4, MIF, CEP290, SELENOP, RTN4, RPS6KA2, SLC22A17, CD36, NCOR2, HLA-A, SAMD11, SVOP, UBR4, PDK4, NDUFB2, UNC13B, TLCD3B, OAZ2, NUCB1, EIF5B, BMPR2, IRF2BPL, SMOC1, TNPO2, NICOL1, AOPEP, APBB2, KIF21A, RASSF6, RAB15, CAMK2B, PPY, SPINK4, CCNG2, SLC44A1, YWHAB, TMEM176B, HMGCS1, GPX3, NKX2-2, CDK14, RPL10, IRX1, CDKAL1, RABEP1, MAFA, DLK1, AUTS2, RPS5, GAPDH, TFDP2, PFN2, DNAJC7, LDHA, ATP5PF, RALGAPA2, LOC728392, ANG, PTBP3, UCHL1, ANKRD36C, DFFA, KIF2A, G3BP1, SCG3, ABAT, BAZ2B, BAALC, DIP2B, ITM2B, SV2A, TTC28, RCAN3, IRX2, TSPYL1, HMGN3, PTP4A2, MLEC, HIPK2, TUBB, PCSK1N, TSHZ2, CD9, SINHCAF, SND1, ARHGAP18, AZI2, TERF2IP, SMCO4, GLUL, CFC1, DPM3, RALYL, UBL5, EEF1A2, SPTAN1, COX20, PLXNA2, SLC25A36, BRD4, GDI2, ANKRD6, TIMM17A, ARPP19, CEP170, KLC1, RBMX, DDX46, NT5DC2, SLC39A6, TMEM132A, CACNB2, DPP4, MAPT, ACSL1, LAPTM4B, NAP1L1, SERINC2, TMED6, STRBP, NDUFA1, NDFIP1, PDZD2, EGR4, AACS, PPP1CB, HEXA, MGAT5, FTH1, HMGB1, RGS16

Column: 12864_2024_10013_MOESM2_ESM.xlsx-Endocrine_Islet_Integrated-Unnamed_15
Genes (1122): EPC2, SPPL3, RACK1, ATP6V0E2, EDN3, ENO1, TPM3, MICOS13, PRDX2, SAMD11, MEST, PLCXD2, GABARAPL2, ATP5MC2, CALM1, PLPPR5, ARPC2, CDK14, SAP18, R3HDM2, ATP5MF, MEIS2, PACRG, TMEM9, UBTF, AUTS2, PPP3CA, FEV, TPPP3, UNC13A, DNAH14, GC, COX6A1, LOC728392, TNRC18, CERS6, ECH1, UVRAG, NDUFS6, ABI2, NLK, CDKAL1, STAU2, UBC, SCD, KCNH2, NME1, ROMO1, TMBIM6, NDUFB11, HHEX, FOXA2, BEX2, CDKN1A, PLIN3, PBX3, SHISA5, MGST3, RPS27L, BAZ2B, BORCS7, RBX1, RPLP0, DBI, CPB1, LRATD1, PCSK2, CLU, RPL39, LAMTOR5, SMCO4, DYNLL1, NDUFS5, ATRN, JARID2, IRX1, CD164, DYNLT1, UBE2S, NBL1, FUNDC2, MORF4L1, VSTM2A, INS, NPAS3, SCAF8, ASPH, RPLP1, TMEM258, RPS13, TCF20, NOP10, NDUFA12, MAFB, MIF, NIPSNAP2, ANXA2, SLC4A4, PFDN5, ARL6IP4, ACTB, SERINC2, STARD10, ARPC3, TOMM20, UBAP2, RPL22L1, MT1X, SLC7A5, TBCB, NICOL1, SNRPD2, HPS1, FAP, EGFL7, MTUS1, HSPA8, EVA1B, CAMK2N1, RPL36AL, SRP9, HIGD2A, RPL21, CUTA, FDFT1, SELENOK, ANKS1B, CISD1, AGBL4, PDE8B, FKBP1A, RPS2, SLC35F3, RBFOX2, RPS6, HOPX, LUC7L3, TFF3, ERBB4, BABAM2, MXD4, HMGB1, GPC6, VIL1, GNG5, ATP6V0E1, FNIP1, MFAP4, AGT, VIM, CIAO2B, ZNF593, RPL14, FKBP1B, ATP6AP1, UQCRH, NCOA7, ATP5ME, RREB1, ESD, RHOBTB3, ATP5F1C, RAP1GAP2, DEPP1, CALM3, RNF8, RPL30, KCNJ8, CHGB, DNPH1, IGFBP7, BUD23, REXO2, SAMD5, MRPL34, INSR, SSBP1, MBD5, PDE4DIP, NEDD8, TXN, GADD45GIP1, NDUFS7, ANKHD1, PLXNA2, RGS2, ZNF706, NFAT5, ITM2B, SYT13, PSMB5, KCNK16, YWHAQ, GAD2, ITGB1, UFC1, MRPL51, CXXC4, HMGN1, NBAS, PHLDB2, MRFAP1, NPC2, SARAF, TSPAN1, TIMM8B, COX5A, GNAQ, MARCHF8, CNTN1, SCTR, UBA52, PCSK1, SHC2, PRICKLE2, SOBP, DLG1, RIMS2, LAMTOR2, DENND4A, C12orf75, CCT6A, H2AZ1, EFNA5, RPL3, MYL6B, RPL34, UBXN1, AP2S1, BTF3, CRYBA2, NLRP1, TUBA1B, LRP6, CHGA, RPL10A, TRIO, ADNP, RPS28, NDUFA7, TSPAN5, ARIH1, POU2F1, MAP1B, H2AC25, ANKRD17, UBR5, FTL, SEC11C, RPL6, PCP4, RABGAP1L, LARGE1, RPS8, TNKS, MAPK10, SH3PXD2A, AMIGO2, SOX5, MAP7, ATP5IF1, STMN2, ACP1, FUCA2, NLGN1, CLPS, TRAK1, PLCXD3, TMA7, NAA38, AK2, RPL10, RPS24, CSTPP1, NCOA3, PAPPA2, CTSZ, CCT3, FRYL, SEC11A, UQCRFS1, PAFAH1B3, LIMCH1, MDK, MPC2, TM7SF2, CDK13, HSBP1, SUB1, SLC7A8, SHISAL2B, SSH2, DENND5B, ARLN, NR2C2, PI4KA, UBR1, NIPBL, ALCAM, SOD1, SORBS2, LOXL4, USP34, DMAC1, RPL37, MSH3, IFI6, DPP4, IAPP, NUMB, CDKN1C, ADH5, PPP4R3A, FRMD4B, BAMBI, KCNT2, ABHD15, MAN1A1, ARFGEF1, RPS4Y1, WDFY3, CLASP1, ZNF518A, TMEM176A, PGRMC1, LAPTM4B, SMIM24, BANF1, XPR1, RPL13A, RFX2, POLR2L, GNB1, NDUFA5, JMJD1C, SOX6, COX8A, CDC42EP3, RPS15A, MZT2B, PPP1R9A, CAMLG, NR3C1, TBC1D5, BCKDHB, BCAT2, TAX1BP1, LPP, EDF1, CAMK2D, COX7C, RPS27, COBL, CUX1, IGFBP2, ZNF608, CNPY2, ARL6IP5, MOB1B, RSL24D1, SGCD, DHRS2, NDUFB1, NEFM, SCG2, PTPN4, ACTG1, NAA20, ZBTB20, RPS27A, MYL6, TMEM147, DNMT3A, OCIAD2, TNRC6B, LBH, LDLRAP1, RAC1, LRRTM4, SEZ6L, FXYD5, MAP2K4, CCDC28B, ZXDC, UBL5, EDIL3, RPL22, FAAP20, SERF2, PLEKHA5, SEM1, CREBBP, APOC1, TSPAN7, MBNL1, VPS28, CFL1, RPS3A, ERO1B, C1orf122, SYNGR4, TSHZ2, ARFIP1, RUNX1T1, TENM2, BTRC, ANKH, TMEM130, C19orf53, ADCYAP1, ID1, PON3, HINT1, TRPM3, UNC80, POLR2K, SSBP2, METRN, TENM3, NDUFS8, C2CD4B, UNC13B, UQCRQ, PROC, ANKRD13C, SRP14, GABRB3, NHERF1, RAB3B, RPS18, RPS14, RHEB, UBR2, MBNL2, PCMT1, SOS1, EIF1B, SCGB2A1, SURF4, COX7B, ARFGEF3, ACAT1, PRDX1, PAPSS2, TPI1, RPL31, FBXO16, CNOT6L, GSN, DMD, ARID1B, MS4A8, MRPS21, RPL18, MACROD2, RPS12, MARK2, PLIN2, NHP2, CALB1, HIVEP3, B2M, CRH, RFX3, NCK2, RPL5, ZFAND3, NDUFA13, PTMA, SMIM26, RPS5, NBDY, TPT1, PSMA2, MAGI2, FGF12, PDZK1, CTNNA2, MICOS10, PUM2, PABPN1, TP53I13, DNAJC12, SLC29A1, TMED4, SIPA1L3, COX7A2, RAB29, MARK3, PDZRN3, RALYL, HLCS, SORD, NDRG1, TNFRSF12A, STMP1, UBR3, COPS9, TSGA10, DACH1, TBC1D4, TMEM59, PCDH7, ELOB, PFDN4, APOH, PDCD5, COMMD1, HSPE1, SEPTIN11, ATP5MC1, NDUFA6, PLAGL1, SCG3, MNX1, EI24, SLC25A3, NUDC, DIRAS3, MAN2A1, SEC61A1, GAPDH, RPL23A, EEIG1, SCG5, TMEM98, PET100, SAMD4B, WWOX, ATP5MG, TAGLN2, HSPB1, PEMT, TMEM14A, GCG, H3-3A, ELAVL2, ETFB, MLLT11, WNK1, NDUFA1, NDUFB9, PSMA4, PDLIM1, TNRC6A, ATP5MK, VEGFA, RPL7, ATP5PO, ATOX1, H2AJ, FFAR4, SEC61G, IGF2R, ARL15, PATJ, FXYD3, GLUL, TMSB10, SPINT2, SLC20A2, DAAM1, PFN1, HEPACAM2, ATP5F1D, OAZ1, CCDC186, SSX2IP, PYY, PPP1R21, HECTD4, HSP90AB1, CACNA1C, ATP5F1E, EXOC6, RPS25, PICALM, GTF2H5, EIF3K, PHACTR4, ZNF292, RPL35, RPS16, FDPS, MRPS34, EIF5, HDGFL3, CHID1, EYS, AKAP12, CD99, FLYWCH2, PTPRN2, HNRNPDL, ATP6V0B, CKB, CYRIB, COX7A2L, HSD17B14, ERP29, SLIRP, ZC3H15, PDLIM4, AGAP1, SPCS1, NUCLEOLIN, FGF14, PBX1, GNG4, ATP6V1B2, RCAN3, FOS, KCNK17, ACVR1C, THOC7, TUBB, PRDX5, NEGR1, ARL2, BNIP3, RIMBP2, KIF1B, TUBA1A, PPP6R3, AGPAT2, SIK2, QPRT, NAP1L1, IMMP1L, CYCS, TMEM181, CD24, MZT2A, NDUFB3, ATP5PB, ABCC5, PDK4, EIF3E, GCHFR, NKX2-2, PARD3, RGS17, CNKSR3, IGF2, ST3GAL1, TRA2A, FNIP2, SRD5A1, CRTC1, NDUFB7, HSPA1B, SDCCAG8, MARCHF3, RPL19, MRAP2, TJP2, DGUOK, MYL12B, ABL2, PPP4R3B, YWHAB, GTF3C6, STRAP, DSCAML1, ABL1, SMYD3, MAFA, COA4, PLCE1, PCDH9, IGF2BP3, ARHGAP35, VLDLR, ATP6V1G1, TMED6, EIF4A2, HES1, PHIP, PSD, CEP126, NDUFC1, ISL1, TBCA, CDH2, SNRPB2, RPLP2, RTRAF, SERPINI1, VTN, KCNMB2, FBXO11, VAPA, IDI1, RPAIN, RPS23, MYO10, KCNH6, KCNMA1, SASH1, BTG1, DENND4C, TALDO1, ACYP2, TMEM256, PLCB4, PIK3C2A, RPL24, ALDH1A1, RPL11, ZMYM2, CTSA, F10, NRP1, CD9, RPL36, CNIH1, ATP1B3, CNTN5, TMED3, ATP6AP2, RABAC1, PPP6R2, LEPROT, ASH1L, H1-2, ADCY1, COBLL1, VKORC1L1, IER2, SCAND1, SRPK2, ATP2A3, PDS5B, ZFHX3, NDUFAB1, SORL1, GPAT4, OST4, DPY30, PRRC2B, SKP1, KANSL1, SRPRA, LEPR, UQCR11, SOX4, SURF2, NF1, DAPK1, GTF2I, UQCRB, COMMD6, BPTF, PLD3, SBF2, FIBP, PPIA, TUBB2B, FOXO1, AQP3, DYNLRB1, DLK1, EGR1, SMIM30, CADPS, PTPRT, AKAP13, BCHE, RPL41, UQCR10, STMN4, FAU, RPSA, SPINK1, GPR160, ARID2, COA3, EIF3F, FKBP2, GRAMD2B, ARRDC4, MIA2, ADAMTS5, SETBP1, ATP5MJ, CYSTM1, KHSRP, KDELR1, S100A10, TMEM14C, GULP1, CYBA, SMC2, SNU13, GADD45G, SLC38A1, TMEM230, RPS19, SERPINE2, ADGRG1, LRBA, LSAMP, SST, TUBA4A, MON2, RPS21, PPDPF, TMEM176B, KCTD8, PPM1L, PPY, PARM1, IGFBP5, UNC5B, RNF7, RPL28, NCOA2, SAT2, LRFN5, BAIAP3, PTK2, PDS5A, MARK1, PPA1, TIMM13, FKBP3, EEF1A1, DIP2B, ATP5F1B, RAN, GNG12, KIF12, SNRPN, RPL35A, ELF2, BEX3, ATRX, AGO3, NAV1, PRDX4, MYO9A, KMT2A, S100A6, HOOK3, MSI2, RPS7, MKLN1, COTL1, NDUFAF8, MCC, SLC3A2, POLR1D, RALGAPA1, PPP2R1A, PSIP1, EYA3, PTPRK, CACNB2, SLC35F5, SNRPG, FOXP2, ID3, RPS26, SAT1, RPL29, PAX6, STMN1, TCF12, AVL9, ACSL1, KCNB2, PSMB6, GATAD2B, BRK1, GUK1, LDHB, MIEN1, MTMR3, BMPR1A, TM4SF4, SPOCK3, ATXN2, EPHX1, PRKACB, RPL26, CD59, SOS2, AFF1, INSIG1, TPH1, YIF1A, STUB1, PSMB3, FTH1, TPD52, NPM1, RPS9, ATP5MC3, TMEM178B, TECR, MACF1, HACD3, ROBO1, DCAF10, FCGRT, RPL13, IGF2BP2, STK33, STXBP5L, PRELID1, PCBP1, HS2ST1, RXRG, PRKCE, TCEAL4, TULP4, NDUFA11, RPL18A, DYRK1A, HMGN2, CLTA, NRXN1, COXFA4L3, TMEM132A, SDK1, CSTB, PARK7, RPS15, CHST9, TSPAN13, EIF4EBP1, TMEM190, EIF3A, RPL4, ZNHIT1, TFDP2, KDM4B, TLK1, MAP1LC3B, COX4I1, POMP, SYT4, COX17, BIRC6, CALB2, FAM222A, NACA, DLL1, ONECUT2, FGFR1, LY6H, ATP9A, CCNI, SH3YL1, PTBP2, SLC25A5, IDS, ACLY, EEF1B2, TXNDC17, HIGD1A, KDM2A, SLC30A8, RGS7, ARX, PROX1, BBLN, RPS3, NENF, BTBD17, ATP5PF, SF3B6, SETD2, STX1A, RPRD2, ATP6V1F, KMT5B, VGF, PFDN2, PEBP1, LSM7, UQCC2, MARCKSL1, FBXW7, SERPINA1, TMX1, JPT1, DST, SLC43A2, EIF1AX, NDUFB8, YBX1, ZNF703, CALM2, PCBD1, BCAP31, CDC42BPA, DCTN3, TTR, MSMO1, SET, NR1D2, LONRF2, DDC, CDC42BPB, RGS4, H4C3, HS6ST3, FTO, NDUFB2, COX6B1, CACNA1A, RORA, HSP90AA1, RBP4, GPHN, CMIP, COXFA4, GSK3B, BASP1, G6PC2, ZKSCAN1, GMDS, NPTX2, COX5B, ITCH, GPATCH8, RRBP1, GAP43, IRX2, NOL4, SCP2, SEC61B, RPL27, MAP1LC3A, R3HDM1, JUN, NDUFA2, NKX6-1, DSCAM, ATOSA, RPL8, VKORC1, S100A11, MRPL14, PSMA7, C11orf58, MEIS1, AMBP, HMGB3, FTCD, CSRNP3, LRPAP1, UBE4B, ATRAID, CASR, TBL1X, RPS4X, VDAC1, RPL12, FOXP4, FRZB, PAK3, IGFBP3, DYNLT3, UBB, DPP10, SIM1, BICD1, RBMX2, DPYSL3, SQLE, CLASP2, SCOC, SRSF10, AKT3, CFC1, MAPRE1, TMEM132D, PUM1, TANC2, RPL9, RICTOR, NDUFA3, SCGN, FADS2, PHPT1, RBM6, PAM, PNKD, ZMYND8, NEDD4L, CA8, SNRPE, PKM, ANK3, SF3B5, MDH2, PSMB1, CD63, NBEA, ROCK1, TCF7L2, NUTF2, TOM1L2, LCORL, HMGCR, RGL3, MRPL41, CADM1, SSTR2, PITPNC1, RPL7A, DDX24, PBRM1, SYNE2, PGAM1, PSMC5, C1QL1, HDAC9, RPL32, COX6C
